Source: Rummagene, which extracts columns of genes from supplementary tables. Genes are given as human symbols even where the study used another organism, and not in the table's order.

Genes (6): AXL, BTK, CTLA4, EGFR, HDAC9, KDR
Column: jamanetwopen-e1920833-s001.pdf-34-Unnamed_4

Genes (14): C12orf57, C2, C3, C4A, C5, C6, C7, C9, CD80, ENPP3, NDUFA2, NDUFA5, NDUFA6, NDUFB4
Column: jamanetwopen-e1920833-s001.pdf-98-B6

Paper: PMC12549068
